Paper: PMC7012787
Source: Rummagene, which extracts columns of genes from supplementary tables. Genes are given as human symbols even where the study used another organism, and not in the table's order.

Column: fnins-14-00042.nxml--Gene
Caption: described in this review, clinical phenotypes and pathways associated with them are summarized in **Table 1**  Key genes identified in ALS and FTDFUSTDP-43CHCHD10C9orf72UBQLN2TBK1VCPSQSTM1
Genes (8): FUS, VCP, TARDBP, CHCHD10, SQSTM1, UBQLN2, C9orf72, TBK1
